Paper: PMC6360815
Source: Rummagene, which extracts columns of genes from supplementary tables. Genes are given as human symbols even where the study used another organism, and not in the table's order.

Column: supp_gr.239053.118_Supplemental_Table_S2.xlsx-DEG-Unnamed_3
Caption: Supplemental Material
Genes (802): PAK1 FAM124B DUSP10 ACE POLE4 TMT1A MXD1 SAT1 AHNAK2 FARS2 FOXN3 PDGFA ADGRG6 C6orf141 PIK3R1 ZC3HAV1L CNN3 NRG1 CCDC7 HEY1 NR4A2 STC1 PPARA TCF15 NR4A3 SLC38A2 SSBP3 SACK1D KIAA0040 SHROOM4 BMP4 LARP1B DHRS1 PSMG3 GATA3 KLF10 ETV3 KLF11 DUSP5 DHRS3 CD40 EGR2 NFIB CYLD MYRIP PKIG MCL1 TCIM ARHGAP11A MCM10 GSDMD DUSP1 RNF144B ABCC4 MAFF NAPRT NOS3 MCM5 PODXL UTP25 GMPPB SLC39A14 GUCY1B1 A2M PLPP3 RASD1 SIX4 PSTPIP2 SEC23B TNFSF15 KITLG INTS13 ANKRD55 CSF1 IDI1 KLHL6 RPS6KA1 CAMK2N1 FAM174A FOSL1 ATP2A2 SLC17A9 SETD1B NOCT RNF122 MAP3K8 YPEL2 PLVAP MGP PDE4D SERPINB8 POLI ASMTL STXBP5 CXCR4 CLASP2 HLX NOG PLAT SPRY4 ATF3 TRIM2 N4BP2 PTX3 SEL1L TPP2 ANKRD10 PYGL B4GALT5 PLCXD1 SELENBP1 PROX1 GASK1B TMTC2 KIF15 ZNF804A NRARP RGL1 SPTY2D1 PPP1R3B RNF144A BMX CCNA1 TIPARP CDC14A PFKFB3 EHBP1 MX1 HSD17B2 FAF1 WDR76 ZNF573 MN1 CXCL2 CERT1 FAM185A PSAT1 CTSH MYL4 KMT5A SIK1 FNDC3A PPP1R15B CPEB4 DDI2 NT5E SPEF2 KLF4 ZNF526 SETX GPRC5A ENC1 CXCL8 DDIT3 PLEKHA1 NHERF2 PCDH12 SMAP2 KRT19 ARFGAP2 SIPA1L3 PALLD DOK5 SLC7A5 GDF6 STARD4 EPB41L5 SEMA6D RARG TUBA4A CIC IFRD1 STRBP NUCB2 VCAM1 INHBA GAL3ST4 ANKZF1 FUT1 ITGA6 DSE B3GNT5 ICOSLG NR2F2 CXCL1 C2CD4B BCL6 ANO6 PNP C1orf198 ASGR1 TAFA2 STEAP3 TREH MAFK IRF6 PLAU SNAI1 PNRC1 ESYT2 CRELD1 PRKACB IRS2 IPMK DNMT3B CPNE3 BMP2 DNAJB11 TNFAIP1 ZNF354B TNFAIP3 TFPI TMED7 ALDH1A1 PTGER4 PCIF1 RASGRF2 UBALD2 SDC4 KDM6B HK2 MIS12 BIRC3 IRAK2 BHLHE40 MFSD2A ADM DNAJC6 ANAPC2 MAFG RFC3 C12orf57 E2F7 DKK1 CFAP69 CREB5 CNOT9 EXT1 MBNL3 NANS MOV10L1 FBXL2 TNFSF10 LHX6 GIMAP6 TRAF5 DCBLD2 ZNF267 MDM2 MCEE TSPAN11 PTGS2 MYADM SERPINH1 ANAPC11 RUMY1 TRIB2 STEAP1 SEC24D ELF1 NEIL1 GIMAP1 ZNF217 CDK2AP2 ARL4C UBE2J1 PHLDB3 DNAJB4 GNG2 ERMARD WASF3 RAPGEF1 LMBRD2 KCTD13 AQP1 GCNT1 BACH2 RASSF8 PELO IFT172 MYO1D SLC40A1 GDPD1 BCL6B CCL2 GBE1 DOCK10 MPV17L2 KLF7 FILIP1 ST8SIA4 DLG1 LRATD2 CCL20 HBEGF PIGA PPP1R15A LAMA2 CMTM1 RND1 EGR3 GADD45A TSPYL2 SLC30A7 ACRBP DGAT1 TMEM88 COL8A1 FKBP2 RNF145 TIPE3 NUP85 RFLNB CDC42EP5 GOLT1B DEPP1 PRTG RASGRP3 ETS1 NFKBID ZFP36 GATA6 VEGFA DTNB SLFN11 ST3GAL5 SPRED2 MCTP1 TDP1 BAHD1 CCDC190 STING1 NYNRIN TSPAN5 SEMA6C ARSJ KCTD11 TMEM39A SELENOS CIPC EDEM3 PPP3R1 VEGFC P3H2 HSPA13 ATP2B1 PCDHGC3 TOX2 ZFAND2A KBTBD2 UNC13D MCM2 SLC25A25 ETV5 PLK4 MYO1E CD55 SLC41A2 ASAP3 RHOBTB1 UNC5B ID3 GAB1 DIP2C RAB3B TRIB1 LRRC14 PITPNM1 IL6ST ATG101 LYPD1 DGKD PRRC1 RBPMS2 MANF AXL NDRG1 PLLP FICD FOXF1 HSP90B1 LYSMD3 UGDH MMP10 NFIA ESM1 ATP2A1 ZBTB21 CLDN11 THY1 KIAA0513 PRDM1 IRF2BPL ZNF704 TMCO4 DDIT4 SERP1 EDN1 F3 SELENOK CHST1 IVNS1ABP KCTD12 PREB SSH1 YRDC DNAJB9 NUAK2 LAT METRN SEPTIN5 RDX USP53 BAIAP2 TMEM54 MBNL1 CHST11 PEX5 TSHZ1 FLT1 ITGB8 HHIP FILIP1L UACA SLC35G2 FOXP1 SLC4A7 ANGPT2 TMEM41B MID2 NEDD4L DERL2 PJA2 HECW2 CCM2L ICAM1 SEMA6A ICAM3 CDC25B KLHL3 NFKBIA SLC33A1 TRAF2 POLR3D CNKSR3 PDE3A SOX13 PHLDB2 SERINC5 NR5A2 KCNJ2 UROD TM4SF18 TMEM273 P4HA1 ITPR2 RAPGEF5 TONSL SLC19A2 GPR137C NR2F1 NEDD9 PMCH GCOM1 ZNF143 CTH PPIL4 HELLS NR4A1 SDF2L1 EHD3 PARP10 DNAJC3 TOB2 NFKBIZ BCAP29 CABCOCO1 NFE2L2 SLC2A12 CITED2 CGNL1 FAM91A1 ARHGEF18 COL13A1 BCL3 ELL2 TSC22D4 PACSIN2 PIM2 TBPL2 SRM ADAMTS9 ITGA10 ATP8B2 DDX60L GCH1 CREB3L2 RGS2 LAMP3 MYBL2 RALGAPA2 INTS6L HTR1B SPAAR SORBS1 RRAD CD274 MOSPD2 ITGB3 STC2 FAM193A P4HA3 JUNB GBP1 PIM1 EXOC8 PARP12 RGCC C2orf92 DNAJC24 SLC25A32 P3H4 ANO1 IGIP ADGRE5 FTSJ1 SOCS6 COLQ ARID5A ACER3 EXO5 INPP5A IL27RA CD200 SLC10A7 FZD8 SLC1A4 MEI1 SCAMP5 SGK3 PITPNC1 THSD1 SLC30A1 FOSL2 CCN1 HYOU1 ATP8B1 NID2 RIOK2 PER1 GPR176 ID1 ZCCHC14 GULP1 CRACD SORBS2 BBC3 CAPN10 SLC26A4 ZNF76 ZBTB10 TLE4 C2CD4A CLK1 APOLD1 REEP2 CCNG2 FAM89A COL12A1 FLRT2 PPM1H SEC11C INTS7 TBX18 KIF26A NCAPG IL15RA PMAIP1 CRY1 KLHDC4 ADAMTS10 RRM2 TRIB3 IL1R1 CISD2 YIF1B SLC12A2 WFS1 EFNA5 HDAC5 ZSCAN9 CADM1 PCDH17 MEF2A TRMT11 ITGAV TSGA10 KCNN3 ATP5PD MYO15B ZNF593 IL33 STEAP2 THSD7A SERTAD3 EDIL3 PTPRE RP9 DNAL1 XPA RCAN1 IL6 CEMIP2 BRAT1 TMEM50B ANK3 GPX8 MIDN KLHL15 KDM7A CHSY3 ARL4A OSBP2 NANOS3 PKD2 PLAUR MEF2C PDP1 PTPDC1 RAPH1 EGR1 MOSPD1 DUSP7 IER2 MFSD6 RIPK2 LIAT1 HMOX1 MKI67 BCS1L GIMAP7 ZC3H12A STOML1 CABLES2 SERPINE1 LIPG SLC7A1 FKBP14 KLRG1 IL33R CLDN5 GIPC3 HMGN4 ZNF697 NOVA1 KLF9 TRO ARL5B ERO1B ACER2 ANKRD1 NFAT5 NUS1 HIVEP2 TSPAN13 HERPUD1 TRAF1 GDF3 ZNF185 HDAC11 FRMD6 CHST3 ENTPD7 DPF3 VGLL4 FOXC1 RELB SERGEF PSMB9 ALAD EDEM1 APOO TIFA FOSB NFIL3 WNT9A KLF2 CAVIN2 DLL4 CACNB1 GIMAP2 C14orf93 NRCAM IQGAP3 IRF3 FGF2 SIRT1 LRRC8B MAP2K6 RND3 HSPA5 TSC22D2 CREG1 NMNAT1 PTP4A3 AKAP17A PDGFD ADAM19 MMP14 SFMBT1 CRYBG1 SELE HDAC9 NAB2 MAGT1 RUNX1 CCNF CXCL3 PUS7 SMAD3 TNIK NIBAN1 ITPRIP CARS1 ZNF275 ATP1B1 CAAP1 MEGF6 RFX2 PLXNA2 MELK PHLDB1 KRT80 CDK6 ADTRP MEX3C B4GALT1 CROCC TBCC TFPI2 B4GALT4 TNFRSF1B TMC4 IL1A GIMAP8 CSRNP1 NALF1 NCOA7 SULT1B1 PDE2A PPFIBP2 NFKB2 CCNJ SULT1C4 CRELD2 PALD1 RALGPS2 FKBP11 PHC3 MTHFD2 PLPP1 ZNF75D CSRNP2 THBD SYNM KAT2B TJP1 KCNK6 CALHM5 RCAN3 SGK1 XBP1 CDC6 SYVN1 ADAMTS1 NRG3 ACKR3 DNAJB5 PDIA4 ARHGAP28 ANGPTL2 ACSS1 MYCN ASRGL1 FAT1 FBXO32 SIAH2 NINL CUEDC1 IGFBP3 IDH3A GARS1 CROT LURAP1L NR1H3 CREM ZEB2 ZC3H12C ZNF70 TOX SLC12A4 EIF2B3

Column: supp_gr.239053.118_Supplemental_Table_S2.xlsx-DEG-Unnamed_4
Caption: Supplemental Material
Genes (801): MGP SMAP2 SEMA6A PHLDB1 FILIP1L DHRS1 DUSP10 SORBS1 OSBP2 SYNM ZNF354B MBNL3 BHLHE40 CALHM5 ALDH1A1 FGF2 EHBP1 MCM2 BBC3 MXD1 CHST1 KIF26A CCNA1 PTGS2 ANAPC2 EHD3 IGIP ASMTL INTS6L MYO1D CROCC P4HA1 ACRBP CRELD1 LHX6 STC1 CERT1 RRAD ANKRD10 ST8SIA4 PSTPIP2 NR1H3 NOVA1 PLAT PAK1 RHOBTB1 CREB3L2 UNC5B SLC25A32 GDPD1 PSMB9 FILIP1 PPM1H PIM1 CDC14A CHSY3 MCM10 GAL3ST4 PRRC1 RAPGEF5 SAT1 TMT1A CAAP1 DLG1 PPP1R15B IRAK2 TFPI FLRT2 HERPUD1 CDC25B HSPA13 NFKB2 TDP1 FLT1 MYO15B KLF7 INTS7 TSPAN11 NFAT5 TBCC ITGA6 WNT9A SEMA6C FOXN3 MID2 CLK1 FTSJ1 KLHL6 VGLL4 FNDC3A DOK5 BCL6 TMCO4 PACSIN2 DIP2C SACK1D GIMAP1 SEMA6D TRAF5 DLL4 PJA2 HIVEP2 CCNF UBALD2 SLC30A7 CCL2 BACH2 CD40 MCM5 SERPINB8 RNF144A A2M GATA6 RGCC RASD1 N4BP2 SSBP3 STOML1 CXCL3 TREH PDGFD CXCR4 GBE1 TFPI2 MEI1 SFMBT1 HYOU1 ZEB2 NR2F2 NANS SLC10A7 THBD CDC42EP5 GADD45A ETV3 IRF3 ACKR3 FRMD6 ASRGL1 DNAJC3 PER1 NUAK2 SLC33A1 CDC6 ANKRD1 LIPG SIPA1L3 ANKRD55 IFRD1 UGDH EDN1 TSPAN5 MDM2 IL6 GDF3 TPP2 RNF122 NFIL3 SETX FAM124B INPP5A DUSP7 RFX2 CCN1 RELB MYBL2 CCNJ RND3 REEP2 PLAU FAF1 ARSJ CD55 TBPL2 ZNF526 TCF15 SELENOS FBXL2 KCNN3 MYO1E ADM NFKBID ZNF76 ETV5 SPRED2 CFAP69 ANAPC11 ASGR1 HSPA5 MCTP1 C14orf93 HSP90B1 PLVAP VEGFC TRAF2 PPFIBP2 FICD NAB2 PHLDB2 CACNB1 CTH GSDMD PLPP1 BIRC3 GIMAP8 MELK B3GNT5 CNKSR3 PCIF1 ANKZF1 BCAP29 DDIT3 PARP10 ETS1 CSF1 LAMA2 DCBLD2 ZNF275 EXOC8 ZNF704 TNFSF10 FARS2 SOD2 BMP4 TM4SF18 FOSL2 FOXF1 NYNRIN GCH1 ICAM3 HDAC9 GBP1 ASAP3 B4GALT4 ADAM19 GCNT1 ARFGAP2 EDIL3 EXO5 GOLT1B MYADM TNIK DNAJB4 RUNX1 CDK6 SLC30A1 INHBA CRELD2 PPIL4 ZC3H12A C2CD4A TSPAN13 ARHGAP11A IL1R1 IRF2BPL AKAP17A GIPC3 RFC3 THSD7A ITGAV ADAMTS1 CLASP2 SULT1B1 NDRG1 DOCK10 TRIB1 RBPMS2 PDE2A EPB41L5 FAM91A1 TAFA2 TMEM273 CAMK2N1 SIK1 ATG101 PPP1R3B SERINC5 CCDC7 STC2 EIF2B3 SORBS2 MPV17L2 TSC22D4 DERL2 ZNF267 METRN ID3 KBTBD2 HELLS ARL4C ID1 XPA TSHZ1 NCOA7 ZCCHC14 RALGPS2 PLCXD1 CXCL8 MEGF6 PELO NOS3 ARL5B NIBAN1 CAVIN2 PLPP3 DNMT3B PTX3 COL8A1 CIC PDE3A ZC3H12C PLK4 TNFAIP3 MX1 BRAT1 NRARP MMP14 IQGAP3 SOCS6 NAPRT UACA HHIP TUBA4A CADM1 DNAJB11 RIPK2 CREM ARL4A KLF2 TMC4 ABCC4 IRF6 ITPRIP DKK1 P4HA3 MMP10 MAFG CABLES2 KCTD11 FOSB NRG3 HDAC11 SRM C2CD4B ATP2A1 RALGAPA2 TIFA GIMAP2 TMED7 TRMT11 IVNS1ABP NR5A2 KIAA0513 SPAAR IL33R PHLDB3 PLEKHA1 NEDD9 APOLD1 KLF10 AXL MKI67 TJP1 IPMK MAP3K8 STARD4 NANOS3 CARS1 SELE UNC13D BCL6B RAPGEF1 HTR1B UROD SSH1 ZBTB10 NCAPG PLLP LRRC14 MAFK TIPE3 SEC23B GAB1 PIGA NFKBIA ADTRP SGK1 LAT NR2F1 CRACD EDEM3 MEX3C TOX ATP8B2 FAM185A KRT80 KLF11 MEF2C EDEM1 CEMIP2 NT5E SPRY4 CREB5 TOB2 SIAH2 BAIAP2 PREB CCM2L SHROOM4 MOSPD1 ACER2 NID2 WDR76 RIOK2 RNF145 PKIG IDH3A YIF1B BCS1L RGS2 SERGEF STEAP1 SLC41A2 ADGRG6 TRAF1 MIS12 PDP1 ST3GAL5 PODXL SERTAD3 MCEE AQP1 LYPD1 PRDM1 ATP2B1 MIDN ZNF217 INTS13 LRRC8B PIK3R1 ACSS1 ANGPT2 ACE MOV10L1 CITED2 GPX8 ELF1 DPF3 RUMY1 SLC38A2 PTPDC1 FBXO32 ACER3 C2orf92 PDGFA ZBTB21 TRIM2 CHN2 SEC11C PLAUR SYNE3 SLC40A1 POLE4 LIAT1 IL6ST TSGA10 PPP3R1 CSRNP2 NR4A2 CMTM1 SLC7A5 DNAJC6 PTPRE PDIA4 ZNF185 GATA3 SERPINH1 KIAA0040 PDE4D PRKACB ZNF593 SLC1A4 TRO ZC3HAV1L CROT PMAIP1 XBP1 RCAN3 SLC35G2 PRTG HECW2 TMEM50B TMEM88 NEDD4L HMOX1 RDX COL13A1 KAT2B ATP1B1 SLC19A2 POLI APOO ICOSLG PITPNM1 YPEL2 SMAD3 GUCY1B1 TOX2 NOCT TLE4 NFE2L2 ZSCAN9 PNRC1 NMNAT1 KLF9 KLHDC4 PLXNA2 NFIB VCAM1 DGKD FKBP14 SPTY2D1 VEGFA SGK3 WASF3 ANO1 TCIM FOXP1 KITLG CYLD SLC7A1 ERMARD KCNK6 TMEM39A ICAM1 SPEF2 ATP8B1 NUP85 PROX1 MANF CSRNP1 ARID5A EFNA5 UTP25 PALD1 RCAN1 RNF144B DHRS3 MFSD6 TNFAIP1 DNAJC24 GPRC5A HDAC5 NFIA LYSMD3 ANK3 DTNB NRG1 IL33 RASGRF2 EGR3 ZNF573 CABCOCO1 ENC1 CNOT9 TSPYL2 FOXC1 RARG STRBP RP9 JUNB RASSF8 KLF4 KCTD13 SLC12A4 TMEM41B MBNL1 SLC25A25 CD274 LAMP3 KCTD12 TBX18 SULT1C4 ITPR2 P3H4 NHERF2 SLC17A9 GASK1B LARP1B PIM2 C12orf57 EXT1 PCDH17 MFSD2A CHST11 NOG PCDH12 KRT19 EGR1 LMBRD2 ESM1 B4GALT5 RAB3B IER2 MAGT1 GULP1 BCL3 DDIT4 ANGPTL2 ZNF70 STEAP2 BMX HMGN4 ERO1B STEAP3 GIMAP6 RASGRP3 RRM2 F3 YRDC MYL4 SLC12A2 ARHGEF18 LURAP1L PTP4A3 ARHGAP28 TMTC2 PSAT1 SLC26A4 CLDN5 KDM7A DDI2 GPR137C CXCL2 CLDN11 NALF1 FOSL1 CPNE3 HLX FKBP11 DNAL1 NUCB2 PFKFB3 CPEB4 IL27RA USP53 FAM89A C1orf198 DNAJB5 MYCN KLHL3 DNAJB9 SIX4 NEIL1 NR4A1 TRIB3 ALAD IGFBP3 GDF6 ELL2 MOSPD2 SLC39A14 SEL1L SEC24D SIRT1 ATF3 WFS1 ZNF143 IDI1 PPARA POLR3D SOX13 E2F7 BAHD1 NUS1 CGNL1 PMCH KMT5A FAM174A RAPH1 MYRIP TSC22D2 MAP2K6 PARP12 HK2 TRIB2 CNN3 ATP5PD SLC4A7 UBE2J1 CUEDC1 PALLD CISD2 CTSH DUSP5 GCOM1 MAFF B4GALT1 CREG1 NRCAM KLHL15 TXNIP STXBP5 C6orf141 SYVN1 TONSL SERP1 IRS2 LRATD2 MEF2A DGAT1 FAM193A DDX60L DSE SLC2A12 GPR176 THY1 ITGB3 IFT172 ZNF697 BMP2 SERPINE1 PTGER4 AHNAK2 CIPC RGL1 CCNG2 NR4A3 MN1 SETD1B ENTPD7 ITGB8 DUSP1 FAT1 HSD17B2 TNFSF15 CCL20 TNFRSF1B PUS7 ZFAND2A ESYT2 CCDC190 THSD1 CDK2AP2 SNAI1 STING1 PKD2 ATP2A2 PEX5 COL12A1 CD200 SLFN11 RND1 TIPARP KCNJ2 HEY1 HBEGF TMEM54 RFLNB ADAMTS10 CRY1 PNP COLQ CXCL1 SDC4 ANO6 ADAMTS9 IL15RA IL1A NFKBIZ FUT1 SELENBP1 ZNF75D ITGA10 RPS6KA1 P3H2 CAPN10 DEPP1 PHC3 MTHFD2 NINL SDF2L1 EGR2 ZNF804A FZD8 KIF15 CHST3 PYGL KDM6B GNG2 GIMAP7 SCAMP5 FKBP2 PITPNC1 KLRG1 MCL1 PSMG3 GMPPB ZFP36 PPP1R15A PCDHGC3

Column: supp_gr.239053.118_Supplemental_Table_S2.xlsx-DEG-Unnamed_11
Caption: Supplemental Material
Genes (6): CLIC1 MSH5 GPANK1 BAG6 C6orf47 PRB3

Column: supp_gr.239053.118_Supplemental_Table_S2.xlsx-MAFs_targets-Table_of_potential_MAF_targets
Caption: Supplemental Material
Genes (748): MYO18A RSPH1 TBC1D2 ROR1 SCRN3 IFRD1 ANKRD11 MGST3 GALNT2 ZFAND2A GNS JADE2 SIK1 ABHD5 LRRC1 CENPU OSBPL9 VPS37B INPP5D NEFH SUN1 SPOP ATP5PF PPARA TMEM156 TUBB2A COL4A1 NENF STARD13 SSC4D SLC2A1 OR1D5 ATP11C TAS2R41 MRTFB HTRA3 COL13A1 PAQR7 ANXA5 PPME1 UCK1 ZNF596 CSPG4 BMP10 PCSK7 RASSF2 NR1I2 OGDH LGALS3 ATP8B1 ZFHX3 NFATC2 RBM4B ARHGAP18 SAMD4B SEMA6C SLC2A2 PTRH2 MOB3A LMCD1 GDF1 ADORA2A ST3GAL4 PRKCD CHADL FARSB ARHGEF10L PSD2 CHSY3 GOLGA8N HTRA1 LYVE1 ATP2B1 HOXB1 EML6 NYX TBC1D20 FAM124B DARS2 GRWD1 AVP USPL1 RBBP5 SCAND1 SUSD5 FOXN3 PRMT3 NEFM DNMT3A TMEM45B XPNPEP1 SERINC4 SPSB1 TKT TOM1L2 ST14 CDH22 MEAK7 MMP19 ADA2 MYRF GGT5 FOXD4L6 AHRR USP24 TMPRSS13 ATP5MF-PTCD1 ZNF516 SOX7 GSX2 EXOSC6 GRHL3 CYFIP1 MPHOSPH6 ALDH8A1 ASAP1 FAAP100 RAB35 GSTA3 PXDN PLD6 CXorf66 TMEM235 DVL3 TEF CLEC4E ZSWIM6 RCBTB1 HAS2 CCNB2 GRAMD1B RASA2 TMC1 ADAM28 CHIC2 LBR PLXND1 AARSD1 UBASH3A UTP14A IBTK MTHFD2L FAN1 CPSF4 PSMD8 EBF1 ARHGAP36 CLEC18C PLAU MPRIP SH3TC2 RP1L1 IL3 C10orf105 CASP7 RNF34 MFNG NSMAF RPL32 NOX1 METTL21A PKM NIPAL4 GPI UMPS NAV1 SPECC1L APOL1 LOC102724197 KLHL5 SLC7A1 ARHGEF2 HTATIP2 VKORC1L1 POC5 EDA2R YWHAZ FGD5 ELFN2 ZSCAN9 CBX5 PPP2R3C FAM169A TUBB2B SAR1B GPR37L1 SVIP POMT1 GIMAP7 CYRIB TGFB2 CARD19 LRRC37A HKDC1 RUNX1T1 ENGASE PEX6 KRT8 NT5DC4 G6PC1 SETD9 CIRBP LHFPL2 TBC1D14 SPATA21 HVCN1 EPGN FOXD4L1 FAM174C DLD TEP1 SVIL DRC7 EBAG9 POMGNT2 AFAP1L2 FASLG MBTPS1 NPL CXXC5 NPLOC4 PTK2B ACE2 MTMR10 GFOD2 HMGCS2 RHOBTB1 HACD3 CFAP91 MKNK2 MCUR1 TNFRSF13B TPT1 OR10V1 KCNMB2 TADA2B CSTB DHRS4 ZFP36L1 SLC38A8 ARHGAP35 UGCG ANGPTL4 TM4SF20 HNRNPA1L2 EPB41L1 CDKL1 ACSL1 KLHDC4 SEMA3D ABCA13 NDUFAF6 STX12 TUBE1 SPTAN1 CDH19 SYNC HABP2 PIN4 KCNG4 ZNF438 RAB6B MAP4K1 CAPRIN2 ZNF227 GABPB2 MRM3 LRP2BP ITGA11 SDCBP KIAA0232 TATDN2 MUS81 FASTKD5 NCS1 RPS6KL1 CLIP1 ZEB2 FBLN7 ACAA2 PGF DMAC2L ABLIM1 ITGA5 AKTIP HMOX1 BLOC1S4 ADAD2 GPR155 BMP6 MRTFA NRG3 SOCS4 UBASH3B ZNFX1 SSR2 IMP3 ANTXR1 MYL10 SELENOS COG7 YWHAG PDCD2L CARS1 SRP54 PIGB NINJ1 MXI1 ELF3 NAIF1 CHST1 UPB1 SEMA6A EPS15 EGR3 NODAL CBX7 MRC2 PTPRJ GPER1 CSGALNACT1 ZC3H15 DNAJB6 CHD2 SH3GLB1 SCNN1B TTC1 RAPGEF1 ALDH9A1 TRAK1 IRF7 ECHDC3 VCL FGD6 SUPT3H CCPG1 SLC25A5 CCDC51 SNX9 SPOCK1 PHC3 BMF TSPAN3 EMILIN3 SMNDC1 SPTLC2 LUZP4 SHC3 ADAM9 ATG16L2 SMUG1 DGCR6 GGTLC2 EPHA2 HIF1A ARID4A FEM1B UQCR10 ITGB5 AHCYL1 CHSY1 DMBT1 CTAGE15 CLN8 RBM5 MAMDC2 PLPP4 TXNDC2 SMIM20 AP2M1 B4GALNT3 PSMA3 PDGFA DAB2 PDXK S100PBP SLX4 RARG PHF11 UBP1 VSIR BCORL1 PRRC2B FBXO32 CSTF2 REST PDP1 KHDRBS3 L3MBTL2 UMODL1 SRP9 TMEM270 CXCL8 C14orf119 NDRG1 LIMS1 FAM120A SLC7A5 MACF1 GTF2H5 SRR CSF1 CCNF SLC35H1 ZSCAN31 CEP350 MYL9 NPAS1 NIPA2 TMEM100 TAF7L MPC1 PAF1 RANBP9 ISM2 SLC38A1 ESYT2 WFIKKN1 GNMT TP53BP2 STEAP1B RBM38 SPRED2 EVC NAP1L4 ALDH3A1 FAM3A ADRB2 CORO2A NR2C1 ITGB6 ZNRF2 KANSL1 SLC35B1 CRTAP ZKSCAN8 GIMAP8 CBLB FAM174B KLHL15 ALOX5AP ACKR5 ADAR OAZ2 TRIB3 ZSCAN12 MED9 CEP20 MIMS2 PLLP GATA6 LDHAL6B PLXNB1 IL10RA AGFG1 SLC1A7 NRP2 SEMA3F AICDA TMEM87B ADAMTS12 IRAG1 DYNC2I2 GJD4 TMCC1 SREBF1 CDH24 NUP160 SERPINF1 C1QTNF1 SSTR4 EBF2 PIR DSTYK SLCO2A1 ASMTL HECTD2 NEDD4L WIPF1 MCHR1 PLEKHG7 PYM1 AKNA DAGLA ASXL1 CYP11A1 DRP2 EPS8L3 THOC5 ZC3H7B ZBTB39 RANBP10 HIP1 UPP1 INTS14 KIF3B TBL1XR1 CDK5RAP3 CERS2 ASCC2 HIP1R DCPS LCE5A HS6ST1 ZFP36L2 STMN1 TLK2 PHRF1 NPC1 CLTC BASP1 GPR160 MBNL1 RASSF6 EIF3J ZBTB38 ACSM6 CTSD CTBP1 RGCC CALD1 R3HCC1 APOO IFT38 TOX NOS2 MDH1B HK1 DHRS4L2 C2CD4A IRAK2 LOXL2 SHISAL2A SUCO TLK1 ZNF142 RGS8 TNS1 RAB40C ATP5PO SLC6A6 FOSL2 PARVB TRABD2A CYP1B1 GSDME LATS1 PLEKHS1 TRAF5 RAB27A PODN ADGRG6 TCF7L2 FTH1 VWF ATG7 RXFP4 PDGFB HHIP ITPR2 LAMA3 TMEM268 UBAP1 PDCD1LG2 SLC25A51 ADAM32 ADAM19 AQP9 PWWP2A OTOF ARHGEF28 COPZ2 ZBTB37 MTAP ANXA9 ZC3H12C PHF2 PHGDH ATF6B P2RY8 GRIN2D CFAP95 RELA SPON2 NFRKB GPR135 ARHGAP25 ATXN3L FAM241B NFIB LCE3E PDLIM1 SLIT2 NRSN2 EVA1C UBE2A GAA DBNDD1 NUP43 STAB1 VGLL4 ARL2BP PRAME RPS28 ADGRG3 SMAD7 SKAP1 FAXDC2 NPIPB15 SLC18A1 LAMC2 TRIM69 STX3 GPC1 LAMB1 ENAH SH3RF3 MAT2A ITGB7 SORCS2 PRDM8 MANSC1 CAPRIN1 NLGN3 PHLDB2 KCNIP2 BCOR SRP14 NTN3 NTAN1 TNXB GSTA4 LARP1 MAP3K1 PRKACB CLCNKB COX7A2L ANXA11 GPR68 PCDH7 CLEC18B CKAP2L HHEX ANAPC5 CLDN4 KLF6 BCL2L10 RABL2A KRT78 CD34 CALCOCO1 IPO8 WHRN GEMIN4 SIPA1 NCAPG2 BCAR3 DNAAF5 HDHD5 PITPNA PLEKHF2 PPP1R8 CPNE3 CATSPERG APLP2 ANO2 VPS33A PLCD4 FOXI1 CACTIN STPG1 CMIP UBQLN4 DPM2 TCP10L SLC43A2 PPP1CC ZNF385A RYK TRIB2 MAPK6 COLEC12 CD274 RTN4 OSGEP CXCL6 PLAC9 CTDSPL2 PARP6 NEK3 ZNF691 MFAP1 ITGAV CSNK2A1 SLC8A1 ZNF233 LPCAT1 CAVIN2 ARHGEF37 MYH11 TGIF2 SYT8 CCDC40 GPR107 ISL1 CSF2 IL33 PIP5K1C DNMBP P4HA3 C2CD4B TAGLN ENOX2 SLC10A3 SERPINF2 FBXL2 EFEMP2 PALD1 S1PR1 ADD3 GJB1 ANKDD1B AMBRA1 UPF1 GCNT4 TOM1 SOCS3 POFUT1 PDXDC1 CCNYL1 SPAG9 NRG1 PDE10A TMEM64 LONRF3 TMEM18 OR4E2 AURKA CER1 NOTCH2 EIF3E SMIM43 POLR2B TRIM2 RETREG1 TMSB10 SPTBN2 NT5DC2
